Gene lists read by software from the paper's tables and supplementary files (Rummagene). Names were converted to human gene symbols, whatever the organism studied; row order is not kept.

Genes (6): CST5 CXCL9 TNFSF11 IL12B TNFRSF9 HGF
Column: v1.xml-Table_2-Protein

Genes (50): TNFSF11 CXCL6 CD8A IL5 LIFR CXCL9 CDCP1 LTA CCL8 CD274 MMP10 IL12B TGFA CCL23 CD40 IL4 ADA NTF3 SIRT2 CD6 NRTN KITLG TNFRSF11B IL17A TNFRSF9 CCL2 SLAMF1 CXCL8 IL20RA CST5 CD5 CCL19 IL2RB STAMBP IL2 IL10RB CCL7 NGF CSF1 CXCL10 IL7 CCL28 HGF DNER IL6 VEGFA CXCL11 TSLP CD244 GDNF
Column: Datasheet1.pdf-0-Protein

Genes (25): SULT1A1 LIF IL18 IFNG TNFSF10 S100A12 CCL4 AXIN1 IL10 CCL3 CCL25 ARTN TNFSF12 CX3CL1 IL17C CXCL1 IL33 OSM TNF TNFSF14 CCL20 CCL13 CXCL5 CCL11 IL13
Column: Datasheet1.pdf-1-FGF-19

Paper: PMC13773736
